Paper: PMC7840906
Gene lists read by software from the paper's tables and supplementary files (Rummagene). Names were converted to human gene symbols, whatever the organism studied; row order is not kept.

Column: 42003_2020_1625_MOESM5_ESM.xlsx-SupplementalTable4-names
Caption: by comparing tumor-infiltering to peripheral-blood CD4+ T cells. Within the tumor-infiltrating CD4+ T cell, **2**  Supplementary Data 2
Genes (197): RBM8A MYL6 SIT1 HSPD1 IDS RGS2 CD82 GNG2 NR4A1 TNFAIP3 MCL1 LAG3 CTSD TNFRSF9 SGK1 MYADM GZMH FAM177A1 ZFP36 CD74 SLC2A3 SAMSN1 PPP1R18 FOSB DNAJA1 LMNA CCNH CCL5 CD69 IVNS1ABP LYST LAIR2 PTGER4 DUSP1 DUSP4 SKIL ARL4A ALOX5AP MAP1LC3B UBL5 TNFRSF18 CKLF HLA-DRA CTSC ITM2A RGS16 HLA-DQA2 CD58 RGS1 RGCC CD96 IER2 SRSF7 PLIN2 GADD45B SAT1 PRDM1 TNF HSPA6 BTG2 SOCS1 CACYBP JUND NR4A2 TAP1 TUBA1A HSPA1A ATF3 GBP5 HLA-DRB1 CORO1B IRF1 CXCR3 SRGN SUB1 CTLA4 CD2 TPM4 JUNB CALM2 TNFRSF1B EIF5 HLA-DPB1 BIRC3 PPP1R15A ARPC1B TUBA4A SQSTM1 ARF4 HSPA5 GZMA DDIT4 DOK2 BHLHE40 TENT5C CXCR6 NEDD9 BATF HLA-DMA CLIC1 LDHA PSMB9 CARD16 FOS IFNG FOXP3 HLA-DRB5 UBB LGALS1 PNP IFRD1 CAPG CD83 RHOC ZFAND5 TXN ICOS HERPUD1 CXCR4 CHMP1B IL2RG CKS2 CD53 CDKN1A NKG7 S100A11 AREG JPT1 DNAJB1 CD8A RAC2 TIGIT ARL6IP5 JUN SH2D2A HLA-DQB1 APOBEC3G TUBA1B LPXN COTL1 NFKBIA TUBB4B CYCS HSPE1 HLA-DPA1 PHLDA1 YPEL5 ZFAND2A RHOB CD27 KLF6 SERTAD1 DYNLL1 STK17A TUBA1C EGR1 CMC1 PTTG1 PRF1 HSPA1B ACTR3 CREM NAMPT ZFP36L1 CITED2 MT2A ADGRE5 PTP4A1 BAG3 IL2RB SLAMF1 PDE4B DNAJB4 CSRNP1 OAZ1 NEU1 BTG3 ID2 BRD2 HSP90AA1 CST7 HSPH1 EZR TNFRSF4 ZNF331 CCL4 LCP1 EIF4A3 HLA-DQA1 REL PRDX1 LCP2 DUSP2 PMAIP1 HMGB2 TRMT112 GZMK

Column: 42003_2020_1625_MOESM8_ESM.xlsx-Sheet1-B_Cell
Caption: Cell-type identification utilized the SingleR (v1.0.1) R package**5**  Supplementary Data 5
Genes (11): CR2 MS4A1 BANK1 FOXP1 PTPRC CD19 LY6D CD79A FCMR CD79B TNFRSF13C

Column: 42003_2020_1625_MOESM8_ESM.xlsx-Sheet1-DC
Caption: Cell-type identification utilized the SingleR (v1.0.1) R package**5**  Supplementary Data 5
Genes (17): ITGAM THBD CD8A SIRPA BST2 NRP1 FLT3 NAPSA XCR1 CLEC4C CCR2 CLEC10A PTPRC ITGAX ITGAE CD1C LY75

Column: 42003_2020_1625_MOESM8_ESM.xlsx-Sheet1-T_Cell
Caption: Cell-type identification utilized the SingleR (v1.0.1) R package**5**  Supplementary Data 5
Genes (24): LAT IL7R FOXP3 CD4 SKAP1 PDCD1 CTLA4 CCR7 CD3D ICOS CD3E CD247 CD3G FAS TIGIT IL2RA TCF7 EOMES CD244 PTPRC ENTPD1 LCK SELL HAVCR2

Column: 42003_2020_1625_MOESM8_ESM.xlsx-Sheet1-NK_Cells
Caption: Cell-type identification utilized the SingleR (v1.0.1) R package**5**  Supplementary Data 5
Genes (10): KLRC1 DOK2 CD244 KLRK1 EOMES NKG7 GZMA KLRD1 NCR1 KLRC2

Column: 42003_2020_1625_MOESM8_ESM.xlsx-Sheet1-Myeloid
Caption: Cell-type identification utilized the SingleR (v1.0.1) R package**5**  Supplementary Data 5
Genes (28): CX3CR1 SCPEP1 MRC1 P2RY6 FCGR1A LTC4S FCGR2B CD68 STAB1 ADGRE1 TIMD4 LY96 CXCL16 DAB2 TMEM106A CD14 ITGAM CD163 PTPRC FCGR3A TREM2 SIRPA CSF1R PLTP LILRA5 P2RX4 PLA2G15 MSR1
